Gene lists read by software from the paper's tables and supplementary files (Rummagene). Names were converted to human gene symbols, whatever the organism studied; row order is not kept.

Genes (30): ITGB6, ITGB7, ITGA9, ITGB8, ITGB1BP2, ITGA11, ITGA1, ITGA4, ITGB3, ITGB1BP1, ITGA2, ITGA2B, ITGAL, ITGAM, ITGA3, ITGA10, ITGA7, ITGB5, ITGBL1, ITGA6, ITGB1, ITGAX, ITGB3BP, ITGAE, ITGA8, ITGAV, ITGA5, ITGAD, ITGB2, ITGB4
Column: MOL2-16-3107-s004.xlsx-Y_-_Integrins-Unnamed_0

Genes (64): GPSM1, POU5F1, SALL4, PITX2, PRDM1, SOX17, TGFB2, PAX6, ACKR2, FSHR, HNF1A, CPLX2, LOX, MSX1, OR52L1, CDX2, AK3, NANOG, EOMES, GAL, LIN28A, CCRL2, PRDM14, RGR, ALB, PRAME, TDRD9, NODAL, INA, AFP, HTR2B, SOX2, INSC, BRDT, OR6B2, CLDN16, DNMT3B, SPEM1, GREM2, NEUROG3, HOXA10, COL3A1, HAND1, GDF3, OR51B5, DLK1, FOXA2, ZIC3, CDX1, TFAP2C, BEX1, OR10AD1, HOXA11, GATA6, NRSN1, PTGFR, MRGPRG, DPPA3, ZFP42, TDRD6, OR3A2, GATA2, GATA1, MYOD1
Column: MOL2-16-3107-s004.xlsx-Z_-_Reprogramming_Differentat-Unnamed_0

Paper: PMC9441004 (part 4 of 4)
